Gene lists read by software from the paper's tables and supplementary files (Rummagene). Names were converted to human gene symbols, whatever the organism studied; row order is not kept.

Genes (100): AHNAK2, APC2, ARHGAP24, C18orf32, CCL25, CEND1, CNGA3, CNR1, CNTN2, CPEB3, CPLX2, CRB1, DRD5, DSCAM, EGR3, ELMOD1, EPHA10, EPHA3, EPHB1, EPS8, ERBB4, ERC2, ESRRG, FEV, FFAR4, GABRA1, GABRA3, GABRG3, GLRA1, GNAO1, GPM6A, HRH1, HTR2A, IL1RAPL1, IQSEC3, JHY, KCNA2, KCNC1, KCNC4, KCNJ16, KCNJ2, KCNJ5, KCNQ3, LRTM2, MAPK11, MSTN, NEGR1, NR2F1, NRXN1, NSG2, NYAP1, OLFM4, OR2L2, PCDH15, PIK3R1, PLXNC1, PTGER3, PTPRM, PTPRQ, RASGRP3, RELN, RIMS1, RPE65, RYR3, S1PR1, SARM1, SCGB1A1, SCN3B, SELPLG, SEMA3C, SGIP1, SIRT2, SIX3, SKOR2, SLC17A6, SLC1A3, SLC7A4, SLC8A3, SLC9A6, SLIT1, SMPD3, SNAP25, SOX6, SST, SYT4, TAC1, TAL1, TF, TGFB2, TH, TPBGL, TRIM9, UCN, UNC13C, UTS2, VAMP2, VSX2, WNT7A, WNT7B, ZEB2
Column: mmc2.xlsx-Table_S1A-Unnamed_115

Genes (101): ABCC11, AGAP2, AKR1C1, ARNT2, ATP6V0E2, CACNG3, CDH22, CEND1, CNTN2, CPLX1, CTNNA2, CTSS, CX3CL1, DKK1, DMRTA2, DMTN, DRD1, DSCAM, ELAVL4, ELMO1, EPHA10, EPHA3, EPHA5, EPHB3, FLRT3, FOXA1, FSCN2, GABRA1, GABRA2, GABRA4, GABRR1, GALNT15, GATA3, GLRA2, GNAZ, GPR153, GPR21, GPR83, HBEGF, HCRT, HRH1, HTR2A, IGF1, IL1RAPL1, KCNA3, KCNB1, KCNC2, KCND3, KCNJ3, KCNJ6, KCNK3, KCNS2, L1CAM, MTSS1, NCS1, NRG1, NRN1, NYAP1, OCM, PDE10A, PITX2, PLCB1, PLCE1, PLXNA2, PNOC, PPARGC1A, PTPRO, PTPRQ, RAB3A, RASGRP3, ROBO2, RXFP3, SEMA6D, SH3GL2, SHC4, SHH, SIRT2, SLC10A5, SLC18A3, SLC1A4, SLC4A10, SLC5A1, SLC8A1, SLC9A2, SNAP25, SNCA, SPPL2C, STXBP1, SYN1, SYNE1, SYT11, TAL1, TPBGL, ULK2, UNC13C, WLS, WNT7A, WNT7B, ZFPM2, ZNF536, ZNF703
Column: mmc2.xlsx-Table_S1A-Unnamed_116

Genes (102): ABCC9, ACSL6, ARID5B, BARHL2, BCAN, CACNG2, CNGB1, CNR1, CPEB3, CSMD1, CSPG5, CTNND2, DACT1, DCC, DKK1, DLG2, DNER, DRD2, EGR3, EMX2, EPB41L1, EPHA3, EPHA5, EPHA6, EPHA8, FAIM2, FBLN5, FOXA1, FSCN2, GAB2, GABRA2, GABRA3, GABRA6, GAD1, GFRA1, GLRA1, GLRB, GNG3, GPR179, GPR6, GRIA1, HBEGF, HCRT, HEY1, ID4, KCNA4, KCNC2, KCNC4, KCNF1, KCNJ5, KCNJ9, KCNK4, KCNMA1, KIFAP3, LHX1, MTUS2, NEGR1, NMUR2, NRG1, NRG3, NRSN1, OCM, OR51E2, PCLO, PID1, PITX2, RAB3A, RELN, ROBO2, RTP5, S100B, SCRT1, SELPLG, SEMA3C, SEMA3E, SEMA6D, SEPTIN5, SHANK1, SHH, SHOX2, SKOR2, SLC18A3, SLC1A2, SLC26A1, SLC5A1, SLC6A17, SLC8A3, SLIT1, SNCA, SORCS3, SYBU, SYN2, SYT1, SYT11, TBX2, TGFB2, THRA, TRPC7, VCAM1, VGF, WLS, ZBTB16
Column: mmc2.xlsx-Table_S1A-Unnamed_117

Genes (104): ABCC9, ACKR1, ACSL6, ATXN1, C18orf32, CADM2, CNGA3, CNTN1, CNTN2, CPEB4, CSPG5, CTNND2, DCX, DDN, DMRTA2, DNER, DPYSL5, DRD2, DRD5, ELAVL4, EN1, EPHA3, EPHA5, EPHA8, EPHB1, EPS8, FGF1, FLRT3, FSCN2, GABRA1, GABRA3, GABRA4, GABRB1, GAD2, GLRA2, GPM6A, GRIK1, GRIN3A, HCRT, HEY1, HTR2A, IGF1, KCNA6, KCNC4, KCND3, KCNH1, KCNIP1, KCNJ16, KCNJ6, KCNQ3, KIAA0319, KIFAP3, LMX1B, MLC1, NDRG4, NEUROG2, NPNT, NR2E1, NSG1, NTNG1, OLFM4, PEX5L, PPARG, PPARGC1A, PRLHR, PROX1, PTPN5, PTPRQ, RAPGEF4, RGR, RXRG, S100B, SCN1A, SEMA6D, SEZ6, SH3GL2, SHANK1, SIX3, SLC1A3, SLC22A4, SLC22A7, SLC30A4, SLC39A12, SLC6A1, SLC8A1, SLC9A2, SNCG, SNPH, SPOCK2, STMN2, SYBU, SYP, SYT4, TCIM, TLX1, TPO, TRH, TRPC3, TUBB4A, ULK2, VAMP2, VAX2, VWC2, ZNF703
Column: mmc2.xlsx-Table_S1A-Unnamed_118

Genes (104): ABCA12, ABLIM3, ALDH5A1, ATXN1, CADM1, CDH20, CGREF1, CNR1, CNTN2, COL3A1, CPEB2, DCC, DRD2, DRP2, DSCAM, DUSP18, EN2, ENKUR, EPHA5, EPHA8, EPHB1, EPHB3, EPS8, ERBB4, FGF13, FLRT1, FUT9, GABBR2, GABRA1, GABRA2, GABRA4, GABRA6, GABRB2, GLRB, GPR12, GPR162, GPR179, GRIA1, GRIK2, HCRT, HES5, HPCA, HTR5A, ILDR2, KCNA2, KCNB1, KCNF1, KCNIP4, KCNJ2, KCNJ9, KCNK3, KCNMB2, KCNS2, L1CAM, LHX9, MAPK10, MID2, MLC1, NEUROD6, NR2E1, NR2F1, NRG3, NTN1, NYAP1, PEX5L, PLCB1, PTPRM, RAB3A, RELN, RGR, RHCE, ROBO2, RPH3A, RUFY3, SCN1A, SCN2A, SEMA3C, SEMA3E, SEMA6D, SEZ6, SHH, SHOX2, SLC18A3, SLC4A10, SLC5A7, SLC6A7, SLC9B2, SLIT1, SNCA, SST, SYNE1, SYT1, SYT5, TBX2, TMC2, TNR, TRHR, TRIM9, VAMP2, VAX2, VWC2, WNT5B, ZEB1, ZEB2
Column: mmc2.xlsx-Table_S1A-Unnamed_119

Genes (97): ACSL6, ATP10B, CACNG4, CCL25, CNGB1, CRH, CXCR4, CYP26B1, CYP4A11, DKK1, DMTN, DRD1, DSCAM, EPHB1, EPHB3, ERBB4, FABP7, FAIM2, FGF13, GABRA1, GABRA2, GABRA3, GABRA6, GABRB1, GABRG1, GAD1, GFRA1, GLRA1, GPR17, GPR21, GPR68, GRIA1, GRIA2, GRIN1, GRK4, HPCAL1, HSPA6, IL13RA2, IMPG2, JHY, KCNA3, KCNB1, KCNC1, KCNH1, KCNJ16, KCNJ3, KCNMA1, KIAA0319, LRFN5, NCKAP1L, NEUROG2, NR2F2, NRG1, NSG1, NTN1, NTNG1, OLFM4, ONECUT2, PDE10A, PLCB1, PLCE1, PTGER3, PTPRO, RAB3A, RASGRF1, RELN, RRAGB, RUFY3, S1PR1, SCN1A, SCN2A, SCN2B, SEPTIN5, SHANK1, SHOX2, SIGLEC1, SIRT2, SLC1A1, SLC22A4, SLC39A12, SLC6A11, SLC8A1, SLITRK3, SNAP25, STMN2, SYN1, SYNE1, TAC1, TRPC3, TRPC7, TSPAN1, UCN, VAMP2, VSX2, WNT7A, ZBTB16, ZNF536
Column: mmc2.xlsx-Table_S1A-Unnamed_120

Genes (101): ABLIM3, ACKR3, CLSTN3, CNGA3, CNGB1, CNTN2, CRHBP, CX3CL1, CXCR4, DGKG, DLL3, DNAJC6, DOCK10, DPP6, DRD2, EPHA3, EPHA5, EPHA8, EPHB3, ERBB4, FFAR4, FGF1, FGF13, FOXA1, FSTL5, FUT7, GABRA3, GABRA4, GABRB1, GABRB2, GABRG2, GAD2, GFRA1, GFRA2, GLRA2, GLRA3, GNAO1, GPR153, GPR21, GRIA2, GRIA4, GRIK1, GRIN2B, GRK4, GRM5, HRH1, HTR2A, KCNA4, KCNC2, KCNIP4, KCNJ5, KCNK3, KCNQ3, KIF26B, LMO2, MGLL, MYO16, NCALD, NEUROD6, NRG1, NSG1, OR51E2, PCDH15, PCLO, PID1, PLCB1, PLXNC1, POU4F1, PRRX1, PTPRR, RASGRF1, RHCE, S100B, SCN3A, SCN9A, SHANK1, SHOX2, SLC1A2, SLC39A12, SLC7A4, SLC8A1, SLC8A3, SLITRK3, SNAP25, SNAP91, SNCB, SNPH, SPEF2, SYN2, SYP, TGFB2, TNC, TNFRSF9, TNIP3, TRIM67, UNC13C, VWC2, WLS, WNT7A, ZEB2, ZFPM2
Column: mmc2.xlsx-Table_S1A-Unnamed_121

Genes (99): CACNG4, CDH20, CHL1, CHODL, CNGA3, CPE, CPLX2, CRHR1, DCC, DKK1, DPP6, DRD1, DRD5, EPB41L1, EPHB1, ERBB4, FAIM2, FAM107A, FFAR4, FGF1, FGF5, FOXA1, FRMPD4, FUT3, GABRA4, GABRA6, GABRB2, GABRG1, GABRG3, GLRB, GNAT3, GNG3, GPM6A, GPR22, GRIA4, GRID1, GRIK2, GRK5, GRM5, HBEGF, HTR2A, IGF1, KCNA2, KCNA6, KCNC2, KCNC4, KCNJ2, KCNJ6, KCNK9, KCNMA1, KCNS2, KIAA0319, KIF26B, KIFC3, LINGO3, LMX1A, NDFIP1, OR51E2, PLXNA2, PPARGC1A, PRICKLE2, PTGER3, PTPRM, RAPGEF4, RRAGB, RUFY3, SCG2, SCN7A, SCRT1, SELPLG, SEZ6, SHANK1, SHH, SIRT2, SLC17A6, SLC18A3, SLC1A3, SLC4A10, SLC8A1, SLC9A6, SLITRK3, SNCA, SOX1, SPEF2, SRGAP3, STX1B, STXBP1, SYP, TAC1, TENM1, TF, TMEM63C, TRH, TSPAN1, TUBB4A, VCAM1, WNT7A, ZEB1, ZNF703
Column: mmc2.xlsx-Table_S1A-Unnamed_122

Genes (98): ABLIM3, ATL1, CAMK2N1, CEND1, CNR1, CPLX1, CUBN, DACT1, DCC, DCX, DLL4, DMTN, DNAH6, DRD1, DRD2, EPHA10, EPHB1, EPHB3, ESRRB, FGF13, FGF9, GABRA6, GABRB1, GABRG1, GABRG2, GABRR1, GNAO1, GNAT3, GPM6A, GPR26, GPR68, GPR83, GRIA1, GRID1, GRIK1, GRIN1, GRK4, GRM7, HBEGF, IGF1, IRX3, KCNB1, KCND3, KCNJ3, KCNJ9, KCNK4, KCNMA1, KCNQ3, KIRREL3, L1CAM, LBX1, LGI3, LINGO3, LRRC55, MYO16, NAPB, NDRG4, ONECUT1, PAG1, PALMD, PCDH15, PCLO, PCSK1N, PLXNA2, PLXNC1, PTPRO, RAPGEF4, RARB, RYR3, SEMA3C, SGIP1, SIX3, SLC32A1, SLC6A1, SLC8A1, SLC8A3, SLC9B2, SMARCD3, SNAP25, SNCA, SNCG, SORCS3, SOX5, STX1B, SYNE1, SYT1, SYT11, SYT5, TGFB2, TNR, TPBGL, TRPC3, TRPC7, TTC3, VGF, WNT7B, ZEB1, ZNF703
Column: mmc2.xlsx-Table_S1A-Unnamed_123

Genes (93): ACKR1, ATP6V0E2, BRINP3, CACNG3, CARTPT, CNR1, CNTN1, CPEB3, CUBN, CYP26B1, DCC, DRD1, DRD2, DSCAM, EPHA3, EPHB3, ERBB4, FGF1, FGF14, FUT5, GAB2, GABBR2, GABRB1, GABRB2, GABRG2, GABRG3, GAD2, GATA3, GLRA3, GNAO1, GNG3, GPR21, GPR6, GPR68, GRIA1, GRIA2, GRIK1, GRIK2, GRIN2B, HAVCR2, HPCA, KCNC1, KCNC2, KCNF1, KCNJ16, KCNJ5, KCNS2, KIF5A, LGI3, LINGO3, LRRN2, MLC1, NR4A3, NRG1, NRN1, NSG1, NTM, NTN4, PCLO, PROK1, PTGER3, PTPN5, RAPGEF4, RASGRF1, RFX4, RIMS1, RUFY3, S100B, SCN1A, SCN3B, SCN9A, SEMA3C, SEZ6, SIRT2, SLC1A2, SLC6A11, SLC9A2, SLIT1, SOX1, SPOCK1, SYT4, TAC1, TENM1, TLX1, TLX3, TMC2, TPBGL, TRIM9, TTBK1, UNC80, WNT7A, WNT9B, ZEB2
Column: mmc2.xlsx-Table_S1A-Unnamed_124

Genes (99): ABLIM2, ACSL5, ATL1, BHLHE22, C1QL4, C2CD2L, CACNG2, CADM1, CDH19, CNTN1, COL3A1, CPEB4, DACT1, DLL3, DRD2, DRD5, EBF2, EPHA10, EPHA5, EPS8, ERBB4, ESRRB, FFAR4, FGF1, FGF13, FGF14, FGF5, FRY, FUT7, GABRA1, GABRB2, GABRG1, GABRG3, GABRR1, GAP43, GDF6, GNAO1, GNAZ, GPR22, GRIA1, GRIA2, GRIA4, GRIK2, GRIK3, GRIK4, GRM7, GUCY1A1, HBEGF, HTR2A, ID4, IL13RA2, IL1RAPL1, IL22, KCNC2, KCNC4, KCNH1, KCNJ6, KCNK3, KIAA0319, KIRREL3, LRRC55, LRRTM3, LUM, NAPB, NKAIN2, NKAIN3, NRG2, NRG3, NRN1, OLFM4, PDZD7, PEG10, PRLHR, PTGER3, RAPGEF4, RASGRF1, RIMS1, RXRG, SCN3A, SKOR2, SLC18A3, SLC1A3, SLC40A1, SLC8A1, SLITRK6, SNAP25, ST8SIA4, STMN2, SYT5, TH, TMEM63C, TMEM8B, TRIM67, TRPC7, TSC22D3, VAMP2, WNT9B, ZEB1, ZEB2
Column: mmc2.xlsx-Table_S1A-Unnamed_125

Genes (93): ABCC9, ASIC4, ATP10B, ATXN1, BARHL2, COL3A1, CRH, CSGALNACT1, CX3CL1, DACT1, DCX, DDN, DKK1, DOCK10, DRD5, EPHA3, EPHA8, ERBB4, ESRRG, FAIM2, FGF13, FGF5, FGF9, GABRA2, GABRB1, GABRG1, GABRG2, GABRR1, GATA3, GLRA3, GNAZ, GNG3, GPR12, GPR21, GRIA1, GRIA2, GRIA4, GRIK1, GRIK3, GRIN1, GRIN3A, HEY1, IGF1, KCNC4, KCNJ2, KCNJ9, KCNMA1, KIAA0319, KIF26B, LIN7B, LMO1, LRRTM1, LRRTM2, MGLL, NEUROG2, NMUR2, NTN4, ONECUT2, OTP, PCSK1N, PLCB1, PLXNC1, POU3F2, PTPRQ, RASGRF1, RBP4, RUFY3, S100B, SCN3B, SEMA6D, SHH, SLC18A3, SLC22A4, SLIT1, SLITRK6, SMARCD3, SNAP25, SNAP91, SORCS3, SPEF2, SRCIN1, STMN2, SYN1, TFAP2A, THRA, TLR10, TNFRSF9, TPBGL, TRPC7, TTBK1, UCN, VAMP2, WNT7B
Column: mmc2.xlsx-Table_S1A-Unnamed_126

Genes (88): ABLIM2, ATP9A, ATXN1, BHLHE22, CEND1, CHL1, CLSTN2, CNTN2, CRHBP, DDC, DLL3, DMRTA2, DSCAM, DUSP15, ELAVL4, EPHA5, EPHB1, FGF9, FRY, GABRA1, GABRA3, GABRG1, GABRG2, GABRG3, GALNT15, GDPD5, GNG3, GPR17, GPR22, GPR68, GRIA1, GRIA2, GRIA4, GRID1, GRIK2, GRIK4, GRIN1, GRIN2B, HBEGF, HEPACAM, HES5, HSF4, IGF1, KCNA2, KCND3, KCNJ16, KCNJ3, KCNQ3, L1CAM, LGI3, NFASC, NPNT, NR2E1, NRG3, NRN1, NYAP1, ONECUT2, OR51E2, PALM2AKAP2, PLCB1, POU4F1, PRKCE, PRRX1, PTPRM, RAB3A, RCAN1, RXFP3, S100B, SEMA3C, SEMA6D, SHH, SHOX2, SLC26A1, SLC30A4, SLC5A1, SLC9A6, SLC9B2, SNCA, SST, STXBP1, SV2C, SVOP, SYN2, SYT4, TFAP2B, THRA, TMEM63C, ZNF703
Column: mmc2.xlsx-Table_S1A-Unnamed_127

Genes (88): AFF2, AGAP2, ATAT1, ATP6V0E2, CADM1, CHODL, CLSTN2, CNTN2, CRHR1, CTNND2, CXCR4, DACT1, DNER, EGR3, EPHA6, EPHA8, EPHB3, FBLN5, FGF1, FGF13, FUT7, GABRA2, GABRA4, GABRG3, GABRR1, GAD2, GNAO1, GPR21, GPR6, GRIA2, GRIA4, GRID1, GRIK1, GRIK3, GRIN1, GRIN2C, HEY1, IGF1, KCNA2, KCNB1, KCNF1, KCNIP4, KCNJ5, KCNK9, KCNMA1, KCNS2, KIFAP3, L1CAM, LHX5, LRFN5, MSTN, NDRG4, NEUROG2, NR2F2, NR4A3, PCLO, PID1, PLCB1, PLXNC1, POU4F2, PRRX1, PSD2, PTPRO, RAB3A, RASGRF1, RFX4, RHCE, RIMS1, RNF180, ROBO2, SCN2B, SEMA6D, SHANK1, SIX3, SLC22A4, SLC22A7, SLC30A10, SMARCD3, SMPD3, SNAP91, SNCG, SOBP, SYP, TFAP2A, TNR, UTS2, WLS, WNT7A
Column: mmc2.xlsx-Table_S1A-Unnamed_128

Genes (86): ATL1, CACNG4, CCL25, CHL1, CHODL, CPEB3, CPLX2, DCLK2, DLL4, DMRTA2, ELAVL4, EPHA10, EPHB1, FAT4, FFAR4, FGF1, FGF14, FGF9, GABRA3, GABRA6, GABRR1, GAD2, GAP43, GATA3, GPM6A, GPR22, GRIA1, GRIA4, GRIK1, GRIK2, GRIN2B, GRM1, GRM5, GSTA4, HCRT, ID4, IRX3, KCNA3, KCNC2, KCNH1, KCNJ6, KCNMB2, KCNQ3, L1CAM, LHX1, LIN7B, LRFN5, MLC1, NCKAP1L, NEUROG2, NMNAT2, NR2F1, NTM, PRLHR, PTPRN, RAB27B, RBP4, RCAN1, RELN, RIMS1, RIPPLY2, ROBO2, RUFY3, RXRG, S100B, SEMA3C, SFTPC, SHANK1, SLAMF8, SLC32A1, SLC8A1, SLC9A6, SLITRK6, SMOC1, SNAP25, SRCIN1, STX1B, SYT1, SYT11, SYT4, TCIM, TH, TNR, TRPC7, UCN, WLS
Column: mmc2.xlsx-Table_S1A-Unnamed_129

Genes (84): ATP13A4, B4GALNT1, CLSTN3, CPEB3, CPLX1, CX3CL1, DACT1, DLL4, DRD2, EPHA3, EPHA6, EPHB3, FABP7, FAT4, FGF1, FGF5, FLRT3, GABRA4, GABRB1, GAP43, GATA3, GLRA1, GNAO1, GPR12, GPR179, GPR26, GRIA2, GRIK1, GRIK2, GRIK3, GRIK4, GRIN2C, GRK4, HCRTR1, IGF1, KCNA4, KCNB1, KCNC4, KCNJ2, KCNJ9, KCNS2, KIF26B, LHX5, LHX9, LMTK1, LMX1A, LRRC4B, NCKAP1L, NCS1, NMUR2, NRG1, NRG3, NTN4, PCDH17, PPARGC1A, PPP2R5B, PTPRN2, RGR, RIMS1, ROBO2, RPE65, SEMA6D, SH3GL2, SHANK1, SHH, SIRT2, SIX2, SIX3, SKOR2, SLC43A2, SLC8A1, SLC8A3, SLITRK6, SNAP25, SNCB, SRPX2, SST, SYT4, TF, TFAP2A, TG, TLX3, TMC2, TMEM63C
Column: mmc2.xlsx-Table_S1A-Unnamed_130

Genes (87): AGAP2, BARHL1, BCAN, CAMK2N1, CEMIP, CHL1, CLSTN2, CNTN2, CNTN6, CPEB3, CX3CL1, DCLK2, DMTN, DNER, DPP6, DRD2, EPHA10, EPHA5, EPS8, FGF5, FGF9, FLRT1, FRY, GABRA6, GABRB2, GAP43, GATA3, GDF6, GLRA2, GLRB, GPR17, GRIA1, GRIA4, GRIK2, GRIK3, GRIK4, GRIN1, GRM1, GRM7, GSTM3, HBEGF, HCRTR2, KCNA6, KCNC1, KCNIP1, KCNJ16, KCNJ3, KCNMB2, LHX1, LMTK1, LRFN5, LRRN2, MSTN, NEUROG2, NFASC, NRG1, NRG2, OLFM3, OR2L13, PCLO, PEX5L, PTPN5, PTPRO, PTPRQ, RARB, S100B, SARM1, SCN3B, SEMA3C, SHANK1, SHH, SIRT2, SLC1A2, SLC30A4, SLC39A12, SLIT1, SNCA, SNPH, ST8SIA2, STX12, SYT5, TENM4, TGFB2, TLR10, TLX3, TRIM67, VAMP2
Column: mmc2.xlsx-Table_S1A-Unnamed_131

Genes (85): AGAP2, BARHL2, BCAN, CBLN2, CNTNAP5, CPEB3, CXCR4, DKK1, DLG2, DMTN, DRD1, DSCAM, ERBB4, FAIM2, FAT4, FGF1, FGF9, FNDC5, FOXA1, GABRA1, GABRB1, GABRG1, GATA3, GFRA1, GGTA1, GLRB, GNAO1, GPR101, GPR162, GPR21, GPR68, GREM2, GRIA2, GRIK3, GRIK4, GRIN1, GRIN2B, GRM3, GSTM3, IL1RAPL1, KCNB1, KCNC2, KCNJ5, KCNK3, KCNK9, KNCN, LRRN2, MAPK8IP2, MLC1, NFASC, NRG1, NRG2, NRG3, NTNG1, PCDH17, PCSK1N, PEX5L, PLCB1, PLXNC1, POU3F2, RAPGEF4, RXFP3, S1PR1, SELPLG, SEMA6D, SEZ6, SHH, SLC18A3, SLC1A1, SLC1A3, SLC43A2, SNCG, SOX1, SOX5, SPACA9, SRCIN1, SV2B, SVOP, SYBU, TENM4, TF, TH, TNC, VAMP2, VCAM1
Column: mmc2.xlsx-Table_S1A-Unnamed_132

Genes (81): ATP6V0E2, CNTN2, CNTN6, CXCR4, DKK1, DRD2, DTX1, ELAVL4, EPHA8, EPS8, ESRRB, FFAR4, FGF13, FGF5, FGF9, FOXA1, FUT7, GABRA1, GABRA2, GABRB2, GABRG2, GFRA1, GLRA1, GNAT3, GPM6A, GPR22, GREM2, GRIA4, GRIK4, GRIN1, GRIN2B, GRIN2C, GRIN3A, GRM1, GRM5, GUCY1B1, HES5, HEY1, HOPX, ILDR2, JHY, KCNC1, KCNJ2, KCNJ6, KCNMA1, LBX1, LIN7B, LRRN2, NCS1, NFASC, NRN1, NTM, PCDH15, PLCB1, POU3F2, POU4F1, PPARGC1A, PTGER3, RASGRF1, RGS6, RYR3, SEZ6L, SHH, SHOX2, SKOR1, SLC1A1, SLC1A2, SLC6A1, SLC9A6, SOX6, SPOCK1, SRCIN1, SRPX2, STMN2, TAC1, TFAP2A, TRPC3, TSPAN1, TTC3, VAMP2, WNT7A
Column: mmc2.xlsx-Table_S1A-Unnamed_133

Genes (81): CACNG3, DBX1, DLG2, DNER, DNM3, EGR3, EPHA3, EPHB1, ESRRG, FGF13, FGF9, GABRA2, GABRA3, GABRG1, GABRG3, GAD1, GATA3, GFRA1, GFRA2, GLRA2, GNG3, GPR153, GPR26, GRIA1, GRID1, GRIK4, GRIN1, GRIN2B, GRIN2C, GRM3, GRM7, HCRTR1, HPCA, ITGB8, KCNC2, KCNH3, KCNIP1, KCNJ2, KCNJ9, KCNK4, KCNQ3, KIF26B, NANOS3, NEUROG2, NR2E1, NR2F1, NR4A3, NTNG2, NYAP1, PCLO, PEX5L, POU4F1, POU4F2, RARB, RASGRF1, ROBO2, ROPN1L, RUNDC3A, RXFP3, SARM1, SGIP1, SHOX2, SLC1A2, SLC1A3, SLC45A2, SLC8A3, SLIT1, SLITRK3, SLITRK6, SORCS3, SRPX2, STXBP1, SYN1, TFAP2E, THRA, TMC2, TRH, UCN, WNT5B, WNT7B, ZNF703
Column: mmc2.xlsx-Table_S1A-Unnamed_134

Genes (82): ABLIM3, ACTL6B, ALOXE3, C2CD2L, CACNG2, CEMIP, CNTN6, CPEB3, DLL3, DSCAM, EBF3, EPHA10, EPHA5, EPHB3, FFAR4, GABRA3, GABRA4, GABRG2, GABRR1, GAD2, GATA3, GLRB, GNAT3, GRIA1, GRIA2, GRIK1, GRIN1, GRIN2B, GRIN2C, GRIN3A, GRK4, GRM1, GRM5, HBEGF, HCRTR2, HRH1, IGF1, IRX3, KCNA2, KCNC4, KCNJ16, KCNK3, KCNK9, KCNS2, LHFPL5, LHX1, LMO3, LRRN2, NCS1, NEGR1, NR2F2, NRN1, NTN4, OCM, PLCB1, PLXNC1, POU4F2, PRELP, RAB3A, RBP4, RRAGB, SCGB1A1, SIX2, SLC1A3, SLC1A4, SLC6A1, SLC7A9, SLC9A6, SLIT1, SLITRK3, SLITRK6, SNAP25, SRPX2, STXBP1, SYN2, SYT1, TF, TFAP2A, TNR, UCN, UTS2, VWC2
Column: mmc2.xlsx-Table_S1A-Unnamed_135

Genes (83): AGAP2, BARHL2, BHLHE22, CACNG3, CHD5, CHL1, CLSTN2, CNTN2, COMMD3, CPLX2, DMTN, EGR3, EPHA6, EPHA8, ERBB4, FGF13, GABRA4, GABRA6, GABRG3, GPR68, GPR83, GRIA2, GRIA4, GRIK2, GRK5, GRM1, GRM3, GRM7, GUCY1A1, HCRT, HPCAL4, HRH1, HSF4, HSPA6, IL1RAPL1, IRX3, KCND3, KCNIP1, KCNK3, KCNMA1, MESP1, NCS1, NR2F1, NR4A3, NRG1, NTNG2, OLFM3, PCSK1N, PPARG, RAB3A, RFX4, RPE65, RUFY3, RXRG, SCN1A, SDC3, SHANK1, SHC4, SHH, SIX3, SLC1A3, SLC1A4, SLC4A10, SLC5A1, SLC8A1, SLC8A3, SLC9A6, SMARCD3, SNAP91, SNCB, SORCS3, SYP, SYT1, SYT11, TH, TPO, TRPC7, TSC22D3, TSPAN1, UTS2, VGF, VHLL, ZEB1
Column: mmc2.xlsx-Table_S1A-Unnamed_136

Genes (81): ACKR1, AGAP2, ATP6V0E2, BCAN, CACNG2, CNTN2, CPLX1, DKK1, DMRTA2, DNER, DTX1, ELAVL4, EPHB1, ERC2, FAT4, GABRA6, GABRB1, GABRR1, GDF6, GPR21, GPR6, GRIA4, GRIK1, GRIK3, GRM3, GRM5, GRM7, HEY1, HSPA6, HTR2A, JHY, KCNA3, KCNF1, KCNK9, KCNMA1, LINGO3, LMO1, LRRC55, LY6H, MAPK8IP2, MESP1, MLC1, NCAN, NCS1, NR2F2, NRG1, OTP, PLXNC1, PPARG, PPP2R5B, PTPRN, RAPGEF4, RCAN2, RUFY3, RYR3, S1PR1, SCN2A, SEMA3C, SHANK1, SHOX2, SLC10A5, SLC6A1, SLC8A1, SLC8A3, SLITRK6, SNAP25, SNCA, SOX1, SOX6, SST, STXBP1, SYNE1, SYT1, SYT4, TENM1, TF, TGFB2, TMEM63C, TRPC7, VWC2, WNT7A
Column: mmc2.xlsx-Table_S1A-Unnamed_137

Genes (84): ATL1, BHLHE22, CACNG3, CDH22, CEMIP, CNTN2, CPEB2, CTNNA2, CYP26B1, DMTN, DRD1, EPHA3, EPHB1, EPHB3, FBLN7, GABRA1, GABRB1, GABRB2, GAD2, GATA3, GFRA1, GLRA1, GPR162, GPR22, GRID1, GRIK2, GRIK3, GRIK4, GRIN1, GRM7, GSX1, GUCY1B1, HIC1, HPCA, IGF1, KCNA4, KCNH1, KCNH3, KCNQ3, LMO2, LMTK1, LRRC55, MGLL, NCS1, NDRG4, NSG1, PLXNA4, PPARGC1A, PPP2R5B, PRLHR, PROK1, PTPN5, PTPRN2, RBP4, RIMS1, ROBO2, S100B, SCGN, SCN2B, SEMA3C, SEMA6D, SH3GL2, SIRT2, SLC26A1, SLC39A12, SLC6A11, SLC6A7, SLC8A3, SLC9A6, SLIT1, SLITRK3, SNCA, SNCG, SPACA9, SPOCK1, SYNE1, SYT5, TAC1, TGFB2, TH, TPBGL, TRPC3, VHLL, WNT7B
Column: mmc2.xlsx-Table_S1A-Unnamed_138

Genes (87): ACSL6, AFF2, AGAP2, ANKS1B, ATP6V0E2, CACNG2, CNTN2, CNTNAP4, CXCR4, DKK1, DMTN, DNER, DNM3, DRD1, DRD2, EPHA5, EPS8, FFAR4, FGF1, FOXA1, GABRA2, GABRB2, GABRG1, GFRA1, GLRA2, GPR12, GPR150, GPR68, GRIK1, GRIK3, GRIN1, GRIN2B, GRK4, GRM1, HCRT, HTR2A, ID4, IL1RAPL1, KCNA6, KCNH3, KCNMB2, KCNS2, LMTK1, LMX1B, MGLL, NCS1, NDFIP1, NRN1, NRSN1, NTN4, PAG1, PCDH15, PCLO, PCSK1N, PEX5L, PPARGC1A, PRMT8, PROK1, PTPN5, RFTN2, RFX4, RIMS1, ROBO2, SCN1A, SCN3A, SH3GL2, SHH, SIGLEC1, SIRT2, SLC1A2, SLC4A10, SLC5A7, SLC6A11, SLC8A3, SLIT1, SNAP25, SNCG, SRPX2, STMN2, SV2B, TAC1, TENM4, TH, THRA, TRIM67, VAMP2, ZEB1
Column: mmc2.xlsx-Table_S1A-Unnamed_139

Genes (82): ABLIM2, CHL1, CPEB4, CTNND2, DACT1, DKK1, DLG2, DRD2, DSCAM, EMX2, EPHA3, EPHA8, ERBB4, FGF5, FRY, GABRA3, GABRG1, GABRG2, GAP43, GATA3, GFRA2, GLRB, GNAO1, GPR17, GRIK2, GRIN1, GRIN2B, GRIN2C, GRM3, HPCA, HRH1, IGF1, IRX5, KCNB1, KCNC1, KCNJ2, KIRREL3, LHFPL5, LIN7B, LRRTM3, LUM, MLC1, NAPB, NDRG4, NPTXR, NR2E1, NRG3, NTNG1, ONECUT1, OTP, PAK5, PCDHGB6, PCLO, PLCB1, RAPGEF4, RGS6, RIMS1, S1PR1, SCN2A, SCN7A, SEMA6D, SFXN3, SH3GL2, SHH, SIGLEC1, SLC1A1, SLC1A3, SLC7A4, SLC7A9, SRCIN1, STMN2, TENM4, TGFB2, TH, TRH, TRHR, TRPC7, TTC3, UTS2, VWC2, WNT7B, ZNF703
Column: mmc2.xlsx-Table_S1A-Unnamed_140

Genes (82): ABCC11, APC2, ARK2C, CADM4, CDH22, DBX1, DDN, DRD5, EPHA10, EPHB1, FEV, FGF9, GABRA4, GABRG2, GABRG3, GAD1, GLRA1, GLRA3, GNAZ, GPR21, GPR45, GRIA1, GRIK3, GRIK4, GRIN2B, GRIN2C, GRM5, HES5, HRH1, ID4, IL1RAPL1, KCNC1, KCNC2, KCNIP4, KCNJ3, L1CAM, LBX1, LRRTM1, MAPK10, MAPK8IP2, MESP1, NEGR1, NEUROG2, NRG1, NTN4, NTNG1, PCDHGA2, PDZD7, PLCB1, PLXNC1, PTPN5, RAB3A, RAPGEF4, RASGRF1, RGS6, RIMS1, RPH3A, RUFY3, S100B, SCN1A, SCN2B, SEMA3C, SEZ6, SHH, SHOX2, SLC18A3, SLC4A10, SLC5A7, SLC8A1, SLC9B2, SMPD1, SNAP25, SPEF2, SRPX2, STAT4, STXBP1, SYN1, TF, TNR, VAMP2, WNT5B, ZEB1
Column: mmc2.xlsx-Table_S1A-Unnamed_141

Genes (78): ATP6V0E2, BACE1, BCAN, CHL1, CLSTN2, CSPG5, CTNNA2, DBX1, DMTN, DRP2, EGR3, ENKUR, EPHB3, ESRRB, FFAR4, FGF14, GABRA6, GABRG3, GABRR1, GAD1, GDF6, GLRA2, GLRA3, GNG3, GPR179, GPR22, GRIA2, GRIK4, GRIN1, GRIN2C, GRM1, GRM7, HCRTR1, HSPA6, IGF1, IL1RAPL1, KCNB1, KCNC2, KCNJ5, KIF26B, LHX1, MYO16, NCS1, NMUR2, PCDHB14, PLCD4, PRELP, RELN, SCN2A, SCN3A, SCN9A, SEMA6D, SEZ6L, SH3GL2, SHANK1, SHOX2, SLC10A5, SLC39A12, SLC5A7, SLC8A1, SLC8A3, SLIT1, SLITRK3, SNAP25, SNCA, SOX5, SST, SYN1, SYNE1, SYT1, TENM1, TGFB2, THRA, TNFRSF9, UCN, UTS2, VGF, WLS
Column: mmc2.xlsx-Table_S1A-Unnamed_142

Genes (85): ABLIM3, ARK2C, CHD5, CHL1, CLSTN3, CPLX1, CTNND2, DLL3, DRD1, DSCAM, ELAVL4, EPHA6, EPS8, ERBB4, FABP7, FGF14, FLRT3, GABRB1, GABRR1, GAP43, GFRA1, GLRB, GNAT3, GPR26, GPR83, GRIA4, GRIN1, GRM1, GRM3, GRP, HBEGF, HCRT, HCRTR2, HELT, HPCA, HTR2A, KCNC2, KCNC4, KCNIP1, KCNJ6, LINGO3, LMX1A, LRFN5, MGLL, NDRG4, NR2E1, NR4A3, NRG1, OLFM4, PAG1, PAK6, PCDHB11, PLCB1, PLXNC1, PRELP, RAPGEF4, RCAN2, SCN2B, SCN7A, SIRT2, SIX3, SLC22A7, SLC4A10, SLC5A7, SLC6A17, SLC8A3, SLC9A2, SLITRK3, SNCA, SNCB, SOX6, SPOCK1, SRCIN1, STX12, SYN2, SYNE1, SYT11, SYT4, TFAP2A, TFAP2B, TGFB2, TH, TRPC3, WNT7A, ZBTB16
Column: mmc2.xlsx-Table_S1A-Unnamed_143

Genes (81): ABLIM3, APC2, ATL1, ATP10B, BRINP3, CACNG3, CADM1, CHD5, CMTM2, DRD2, EPHA3, EPHA6, ERBB4, FGF1, FLRT1, GABRB2, GAD1, GAP43, GATA3, GLRA1, GPR150, GRIA1, GRID1, GRIN2B, GRM5, GRM7, HPCA, ID4, IGF1, ILDR2, KCNA2, KCNC4, KCND3, KCNJ9, LHX5, LIN7B, LMX1B, NCAN, NCS1, NMUR2, NPAS3, NR2F1, NRG1, PAG1, PCDHB10, PDZD7, PLCB1, PPARGC1A, RASGRF1, ROBO2, RUFY3, SARM1, SCN3A, SCN9A, SHH, SLC18A3, SLC1A2, SLC5A7, SMARCD3, SMPD3, SNCG, SNPH, SORCS3, SPOCK1, STMN2, STX1B, SYP, SYT5, TAC1, TGFB2, TH, TLX1, TNR, TRHR, TRIM67, TRPC3, ULK2, VAMP2, VHLL, WNT5B, ZNF703
Column: mmc2.xlsx-Table_S1A-Unnamed_144

Genes (80): ASIC4, ATP6V0E2, BARHL2, CACNG2, CACNG3, CADM1, CNTN2, CPLX2, DKK1, DMRTA2, DRD5, EBF2, ELAVL4, EPHA10, EPHA5, FGF5, FRMPD4, GABRA6, GABRG1, GAD2, GAP43, GATA3, GLRB, GNAO1, GPC5, GPR135, GRIA1, GRIA2, GRIK1, GRIN2C, GRM7, HCRT, HTR5A, KCNF1, KCNJ16, KCNJ2, KCNMA1, KIRREL3, KLHL41, LGI3, LMO3, LRRC55, NCAN, NDFIP1, NEGR1, NR2E1, NR2F2, NRG1, NTN4, NTNG1, NXPH4, PCDH15, PCDH17, PCDHB9, PLCB1, PLXNA4, RGS7, RNF152, RPH3A, RUFY3, SARM1, SCN7A, SEMA3E, SEZ6L, SLC22A4, SLC26A1, SLC30A4, SLC4A10, SLC5A7, SPEF2, SRCIN1, SRPX2, SV2C, SYT1, TAC1, TAL1, TGFB2, TPBGL, ZBTB16, ZCCHC12
Column: mmc2.xlsx-Table_S1A-Unnamed_145

Genes (78): ARK2C, ASIC4, ATL1, BACE1, CACNG2, CACNG4, CADM1, CHL1, CLSTN2, CPLX1, CYP26B1, DLL3, DMTN, DNM3, EPHA8, ESRRB, FGF9, FRY, GABRG2, GAP43, GATA3, GNAZ, GPM6A, GPR26, GPR45, GRIA4, GRIK2, GRIN1, GRM7, HES5, HRH1, INSM1, KCNA2, KCNC1, KCNH1, KCNK3, KCNMA1, KIRREL3, LMO2, LMO3, LRRC55, NR2F1, NRG1, NRN1, NSG1, PALMD, PCDHB6, PLXNA4, PROX1, PTPN5, RASGRF1, RGMB, RIMS1, ROBO2, RXFP2, S100B, SARM1, SCGB1A1, SCN9A, SFTPC, SHOX2, SLC22A7, SLC30A10, SLC6A11, SLIT1, SRPX2, SV2C, SYT1, SYT4, TBX2, TF, TG, TNR, TPBGL, TRH, UCN, VAMP2, WNT7A
Column: mmc2.xlsx-Table_S1A-Unnamed_146

Genes (77): ABCC11, ACSL6, ATAT1, ATXN1, CLSTN2, CMPK2, CPEB3, CPEB4, DACT1, DCC, DDN, DNM3, ELAVL4, EPHA3, EPHB1, FLRT1, FLRT3, GABRB1, GABRG3, GATA3, GDPD5, GLRA3, GNG3, GPC5, GRID1, GRIK3, GRIN2B, GRM5, HCRT, HPCA, HRH1, HTR2A, JHY, KCNA3, KCNC2, KCNIP4, KCNJ2, KCNMA1, LHFPL5, LINGO3, LMX1A, LRRN2, MESP1, MGLL, MLC1, NDRG4, NFASC, NR2F2, NRG1, PAK5, PCDHA6, PCLO, PLCB1, PLXNC1, RAPGEF4, RBP4, RELN, RIMS1, SLC5A7, SLC8A1, SLC9A6, SLIT1, SLITRK3, SLITRK6, SMARCD3, SNAP25, SPOCK1, SRPX2, SYT4, SYT5, TF, TFAP2B, TGFB2, TH, TRPC3, UTS2, WNT7B
Column: mmc2.xlsx-Table_S1A-Unnamed_147

Genes (75): ABCC9, ABLIM2, ABLIM3, AGBL4, ASIC4, ATP13A4, ATP6V0E2, BACE1, BRINP3, CACNG4, CPLX2, CXCR4, DACT1, DMRTA2, DNAJC6, ELAVL4, EPHA3, EPHB3, FEV, FGF13, FLRT3, GABRR1, GFRA1, GLRA1, GPR6, GPR68, GREM2, GRIK1, GRM1, HCRTR1, HPCA, HTR1E, HTR2A, HTR5A, ID4, KCNA4, KCNH3, KCNJ3, KCNQ3, LHFPL5, MAPK8IP2, MESP1, MGLL, MSTN, NCS1, NFASC, NR4A3, NRG3, PCDHA5, PDZD7, PLCB1, RAPGEF4, RGMB, RIMS1, ROBO2, S100B, SARM1, SCN1A, SELPLG, SEZ6, SLC1A2, SLC8A3, SNAP25, SORCS3, SRCIN1, SST, SYN1, TAL1, TF, TMC2, UTS2, VGF, VWC2, WNT7B, ZNF536
Column: mmc2.xlsx-Table_S1A-Unnamed_148

Genes (71): ABCA5, ABLIM2, ATP13A4, CLSTN2, CNTN2, CNTN6, CPLX1, CPLX2, CTNNA2, EPHA5, EPHA6, EPHB1, EPS8, FBLN7, FEV, GDPD5, GFRA1, GLRA1, GLRA2, GLRA3, GRIA1, GRIK2, GRIK4, GRM5, HCRTR2, HEPACAM, HTR2A, HTR5A, IGF1, KCNA6, KCNH3, KCNJ5, KCNS2, KLHL41, L1CAM, LRTM2, MOAP1, MSTN, NEUROG2, PCDHA4, PEX5L, PRLHR, PSD, PTGER3, RIMS1, RIT2, ROBO2, RTN4RL1, S100B, SCN2A, SEMA6D, SEZ6L, SIRT2, SLC1A3, SLC4A10, SLC6A17, SLITRK6, SNAP25, SNCB, SRCIN1, STX12, SV2C, SYN2, TAC1, TFAP2A, TGFB2, TH, THRA, TRIM9, TRPC3, ZEB1
Column: mmc2.xlsx-Table_S1A-Unnamed_149

Genes (76): ACSL6, ATP6V0E2, BARHL1, CADM1, CNTN2, CNTN6, CPLX1, CTNNA2, CTNND2, DCX, DDN, DGKG, DKK1, DNER, EGR3, ELFN1, EN1, EPHB3, ERBB4, FFAR4, FLRT3, GLRB, GPR12, GPR150, GPR21, GRIA2, GRIK3, GRIN1, GRIN2B, GRP, HES5, HTR4, HTR5A, IL1RAPL1, KCNB1, KCNJ6, KIRREL3, L1CAM, LHX1, LRFN5, LSAMP, MGAT4A, MGLL, MOAP1, MYO16, NEUROG2, NMUR2, NR2F1, NR4A3, NRG1, NTNG2, RGS8, RIMS1, RUFY3, SCN2B, SCN3A, SELPLG, SEMA6D, SEZ6, SGCD, SLC17A6, SLC1A1, SLC6A1, SLC7A9, SLC9A6, SNCA, SOX5, SRCIN1, SYNM, SYT1, THRA, TPBGL, TRHR, UNC80, WNT5B, WNT7A
Column: mmc2.xlsx-Table_S1A-Unnamed_150

Genes (77): ACSL5, AGAP2, ATP13A4, ATXN1, CADM1, CHL1, CLSTN2, CNTNAP4, CTNND2, DDC, DNER, EN2, EPHA8, ERBB4, FFAR4, FGF1, FREM3, GPM6A, GPR135, GPR162, GPR17, GPR68, GRIA4, GRIK4, GRIN2B, GRM7, HCRT, HES5, HEY1, HTR5A, IGF1, IL1RAPL1, KCNC1, KCNJ16, KIRREL3, LBX1, LRRC55, LRTM2, MDGA2, MYO16, NCS1, NDST4, NKAIN3, NPTXR, NR2F2, NRN1, PCLO, PLCB1, PPARGC1A, SCN3A, SCN3B, SCN7A, SGCG, SLC1A2, SLC30A4, SLC39A12, SLC5A7, SLC8A1, SNAP25, SNCG, SPNS2, SPOCK1, STMN2, STXBP1, SYN1, SYP, SYT4, TF, TRPC7, UCN, ULK2, UNC13C, UTS2, VWC2, WNT7A, WNT7B, ZBTB16
Column: mmc2.xlsx-Table_S1A-Unnamed_151

Genes (75): ABCA6, APC2, BACE1, BARHL2, BHLHE22, BRINP3, CEMIP, CHL1, DACT1, DCC, DDN, DKK1, EPB41L1, EPHA6, EPHB1, FGF5, FLRT3, GFRA1, GPR21, GRID1, GRIN1, GRIN2C, GRK5, GRM5, HPCA, ID4, IGF1, KCNA2, KCNC2, KCNMA1, KLHL41, LIN7B, LMX1A, MGLL, NDRG4, NR2E1, NTNG2, OR51E2, PDE7B, PTPN5, PTPRT, RAPGEF4, RGS9BP, RPE65, SARM1, SCGB1A1, SCN3B, SCN7A, SCN9A, SEMA3C, SEMA3E, SGCD, SLC10A5, SLC1A1, SLC1A3, SLC6A17, SLC7A9, SLC8A3, SLC9B2, SLIT1, SNAP91, SNCB, SOX5, SYP, SYT1, SYT5, TAC1, TFAP2B, TFAP2E, TG, TRH, ULK2, UTS2, VAMP2, ZEB1
Column: mmc2.xlsx-Table_S1A-Unnamed_152

Genes (71): ABCA5, BBS5, CADM2, CEND1, CNTN2, DLL3, DPYSL5, EPHA10, EPHA5, EPHA6, EPHB3, FGF13, FGF9, FLRT1, GABRA1, GAP43, GATA3, GFRA2, GNAO1, GPM6A, GPR22, GPR45, GRIA1, GRIK1, GRIN2B, HBQ1, HCRTR1, HTR2A, IGF1, IL10RA, IL1RAPL1, KCNA3, KCNC4, KCNQ3, MLC1, NCS1, NDFIP1, NDRG4, NEGR1, NMUR2, PLCB1, PROX1, PTGER3, PTPRN, S100B, SCN9A, SCRG1, SEMA3E, SGCG, SH3GL2, SIRT2, SLC1A2, SLC1A4, SLC39A12, SLC5A7, SLC6A17, SLIT1, SNCA, SRCIN1, SRPX2, SST, STXBP1, SYN1, SYNE1, TAC1, TF, TGFB2, TNC, TRIM9, UCN, VAMP2
Column: mmc2.xlsx-Table_S1A-Unnamed_153

Genes (74): ABLIM2, ANKS1B, ATP6V0E2, BARHL1, BHLHE22, CA10, CADM1, CADM2, CLSTN2, CPEB3, DCX, DKK1, DMRTA2, EPHA3, EPS8, ERBB4, FAIM2, FGF13, FGF14, GABRA2, GAP43, GLRA1, GPR26, GRIA2, GRIK2, GRIN2C, GRK4, GRM1, HCRTR1, HCRTR2, HEPACAM2, IL13RA2, KCNA4, KCNB1, KCND3, KCNS2, LHX9, LRRN2, LRRTM1, NR2E1, NTNG1, OTP, PCLO, PDE10A, PLCB1, PROX1, PTPN5, PTPRN2, RAPGEF4, RELN, RXFP2, SARM1, SCRT2, SEMA6D, SEZ6, SLC10A5, SLC1A4, SLC30A4, SLC4A10, SLC5A1, STAT4, SYN2, SYNE1, SYT1, TAL1, TF, TFAP2A, TGFB2, TMC2, TPBGL, TRPC3, UCN, VGF, WNT7A
Column: mmc2.xlsx-Table_S1A-Unnamed_154

Genes (73): ATAT1, CADM2, CELF4, CNTN2, CPEB4, CX3CL1, DNAH7, EPHA5, FFAR4, FGF13, FLRT1, FMN2, GABRA1, GABRA3, GATA3, GDPD5, GFRA1, GLRA2, GREM2, GRIA1, GRIA4, GRIK3, GRM1, GRM3, HCRTR2, HES5, HEY1, HRH1, HTR2A, IL1RAPL1, KCNA2, KCNA6, KCNF1, KCNH1, KCNMB2, LRFN5, MESP1, NEUROG2, NRG1, NRG3, PRDM8, PTPN5, PTPRO, RAPGEF4, RELN, RTN4RL1, RXRG, SARM1, SEMA6D, SHH, SLC1A1, SLC5A1, SLC5A7, SLC6A1, SLITRK6, SMPD3, SPEF2, SRCIN1, SRPX2, STMN2, STX12, STXBP1, SYP, SYT1, TAC1, TNFRSF9, TNR, TRPC3, UCN, VPS37D, ZEB2, ZFPM2, ZNF536
Column: mmc2.xlsx-Table_S1A-Unnamed_155

Genes (70): AFF2, ARID5B, BARHL2, CDH22, CX3CL1, CXCR4, DACT1, ERBB4, FGF1, GABRA2, GABRA4, GATA3, GDPD5, GLRB, GNAT3, GPR83, GRIA1, GRIA2, GRID1, GRIK4, GRIN1, GRM3, GRM7, HTR1E, IL1RAPL1, KCNA2, KCNA3, KCNB1, KCNH1, KCNK3, KIAA0319, LINGO3, LRRC55, MLLT11, MVB12B, NCKAP1L, NDRG4, NEUROG2, NFASC, NMUR2, NR2E1, NTNG1, PLCD4, PPARGC1A, PRDM8, PRLHR, RGMB, SCRT1, SEZ6, SIX2, SLC1A2, SLC5A7, SLC6A1, SLC6A17, SLITRK6, SOX6, SRCIN1, SV2B, SYT1, SYT11, SYT4, TAC1, TCIM, TFAP2A, TGFB2, VGF, WLS, WNT5B, WNT7A, ZNF536
Column: mmc2.xlsx-Table_S1A-Unnamed_156

Genes (68): CHL1, CNTN2, CPEB3, CXCR4, DPYSL5, ELMOD1, EPHA8, FGF1, FGF5, GABRA3, GABRA6, GFRA1, GLRA1, GLRA3, GNG3, GPR21, GRIA2, GRIA4, GRIK1, GRIN1, GRIN2B, GRM5, HABP2, HRH1, HS3ST6, HTR2A, KCNA4, KCNB1, KCNC1, KCNIP1, KCNJ2, KCNMA1, KCNQ3, KIRREL3, LRRTM3, MLLT11, NCALD, NEUROD6, NFASC, NR2F1, NRG1, NTM, PDZD7, PLCB1, PLCD4, PSD, PTPN5, S100B, SCRT1, SHOX2, SLC1A4, SLC30A4, SLC6A17, SLC6A7, SLC9A6, SMPD1, SNAP91, SRPX2, STMN4, SYT4, TF, THRA, TNR, TRH, TRHR, VAMP2, WNT7B, ZNF703
Column: mmc2.xlsx-Table_S1A-Unnamed_157

Genes (72): ABCC11, ACKR3, AGAP2, ALDH5A1, CA10, CNTN2, CNTN6, DGKG, EPHA6, EPHB1, FAIM2, FGF5, FGF9, GABRA4, GABRB1, GDF6, GFRA1, GLRA2, GNAO1, GNG3, GPM6A, GPR135, GPR179, GRIA1, GRIA4, GRID1, GRIK2, GRIN2B, GRIN2C, GRM5, GRM7, HCRT, HRH1, HTR4, HTR5A, IGF1, IL1RAPL1, KCNA2, KCNA6, KCNC1, KCNC2, KCNC4, KCNJ3, KIF5A, KLHL41, LHX5, LHX9, LRRTM1, NCS1, NR2F2, NRG1, NXPH4, ONECUT1, PLCB1, PSD, PTPRM, PTPRQ, SEMA3C, SEMA6D, SGIP1, SIX3, SLC5A1, SLC6A11, SLITRK3, SNCA, SRCIN1, SYN1, TNR, UTS2, VCAM1, WLS, WNT7A
Column: mmc2.xlsx-Table_S1A-Unnamed_158

Paper: PMC5236011 (part 6 of 14)
